Paper: PMC7786837
Gene lists read by software from the paper's tables and supplementary files (Rummagene). Names were converted to human gene symbols, whatever the organism studied; row order is not kept.

Column: fendo-11-582516.nxml--Gene
Caption: FREM2, PTPN11, EVC, and FLNA were identified in the ten hemizygous MAMLD1 patients ( **Table 1**)  Identified genes and variants per patient after specific filtering1000Genomes (China)MAMLD1RETCDH23MYO7AMAML1WNT9BNOTCH2GLI2GLI3MAML3CYP1A1WNT9AFRAS1PIK3R3FREM2MAML2PTPN11EVCFLNA
Genes (19): CDH23, CYP1A1, EVC, FLNA, FRAS1, FREM2, GLI2, GLI3, MAML1, MAML2, MAML3, MAMLD1, MYO7A, NOTCH2, PIK3R3, PTPN11, RET, WNT9A, WNT9B
